Source: Rummagene, which extracts columns of genes from supplementary tables. Genes are given as human symbols even where the study used another organism, and not in the table's order.

Genes (6): ABCB11, TJP2, ATP8B1, MYO5B, NR1H4, ABCB4
Column: hc9-7-e0314.nxml-TABLE_1-Gene

Paper: PMC10984671
